Paper: PMC8166126
Source: Rummagene, which extracts columns of genes from supplementary tables. Genes are given as human symbols even where the study used another organism, and not in the table's order.

Column: 12920_2021_Article_984.nxml--RS_id
Caption: discovery rate, we also identified the variants under allele-specific selection based on q-values [11, 1**2**]  Alleles undergoing significant somatic selection in cancers with q-value less than 0.1rs6790837MAP3K6GTF2IRD1MYDGFPDK4RBM27C6orf89IDNKMLLT1POLLCNN1VAV2RAB11FIP1ACANRSPH3MCEMP1TMEM184BTJP2EPHX2SYT5rs61555831WSCD1SMG6TMEM161BDCDC2B
Genes (23): TJP2 WSCD1 RBM27 MLLT1 MYDGF MAP3K6 DCDC2B RAB11FIP1 CNN1 PDK4 VAV2 GTF2IRD1 TMEM184B SMG6 SYT5 ACAN EPHX2 IDNK POLL TMEM161B MCEMP1 C6orf89 RSPH3

Column: 12920_2021_984_MOESM4_ESM.xls-COAD-gene
Caption: 3310, respectively. The unique putatively selected-against alleles in the four cancer types range from 20**4**  Additional file 4. Data S1. List of exonic alleles that undergo somatic selection (P < 0.05) with estimated selection pressure (Pi) and affected gene in four TCGA cancer types, BRCA, LUAD, COAD and PRAD
Genes (1835): LTF PDLIM4 ST6GALNAC1 APOBR PNPLA5 ERC2 KHDC3L RAD54L HERC2 FANCM SIRPG AP5Z1 EGFL8 HHIPL1 PTCHD3 EID2 HMGXB3 NYNRIN TEP1 FFAR4 PPID EIF4A3 MYT1 CD22 ADGRV1 SYN3 ATAD2B ACTL8 MERTK PCSK6 NCOA3 SSPN ATP5F1A TRIM41 VPS13D SCAF4 ATP13A5 ELSPBP1 CFAP74 ZIM3 MAP9 SIGLEC5 STAB2 PABPC1L PHLDB3 FLT4 LMAN1L WDFY4 HSPA12B BUB1B-PAK6 GYPC KRT2 MCPH1 KAZN RECQL4 ECE2 ZC3H3 PCDHGA4 FAM194C SNCAIP FGF5 TMEM179 ABI3 GLRA3 ITGB2 BPI GOLM2 MAP3K20 CBS BTBD16 SCUBE1 EDEM1 MCTP1 IL21R PEBP4 SLC16A6 VPS54 TAS2R14 LGI4 APCDD1 DNAH10 SAT2 OGFOD3 ZFYVE16 RMC1 MGAT4B PEPD PCDHB14 DNM3 PIK3CD LDLRAD4 ZNF671 DHPS JAG1 RIPK4 TNFRSF6B MANEA ALG12 PRPF8 MANBA PCDHB7 ZDHHC17 AKR7A2 TAAR1 TTC16 NKD1 MXD3 LRRN4 TMEM230 PLD2 GFRAL ZBED4 PPARGC1B C6orf15 SEC14L5 UBQLNL ZNF331 GPR157 EHD2 ZNF680 OC90 CDCA7L VSIG10 PGD USH2A SLC25A42 MROH2A CRACR2A PRKAG3 TCF7L2 GK2 ZNF160 MEF2A AKNA RAB6B MYEF2 CAPN2 PCDHA12 MYH10 HK3 SLC7A2 AKR1E2 MALT1 HEXA NDUFV1 SH3TC1 TTPAL MEFV HNRNPA1L2 RTN4 DTHD1 ACER1 ALS2 UQCRH TMX4 SLC14A2 NUTM2F GTSF1L EPOR TRMT9B CDAN1 MYO5C IDO2 KCNA2 TBC1D10A SCARF1 MDC1 CD200R1L TUBGCP4 KMT2D PITX1 CARNS1 GHR ABCA7 CCNE1 ZFYVE28 SEMG2 YY1AP1 POLRMT TRPM1 TTI2 RBBP6 COL6A5 CDC42BPB SETD3 LGR4 VIPAS39 MAML3 HSD17B14 ZNF573 NEB MEI1 CSF2RB SCO2 MTHFR PATJ TRMT6 CDC45 PTK2B CPQ VPS18 ZNF469 PSD C4orf17 PRAME RALGAPA2 OVGP1 CLDN5 MRPL20 CSMD2 SRD5A1 FAM47E SLC9A5 USP21 CSPP1 BTD NSMCE1 MSH2 FRAS1 PCDHGA9 BPIFA1 KDM3B APMAP ENTPD2 NWD2 PRSS48 BSN YTHDC2 ABCF3 GPR85 EPPK1 BCL2L2 ATP2B2 PCDHGA6 GCAT RHOBTB1 LIAT1 NID1 CYP4F22 SORCS1 NOSTRIN TGS1 CSNK1D DNAH14 LAP3 SPAG17 BACC1 SPECC1 JHY DDX60 GJD2 PCDHGB2 GPSM2 P3H3 SLIT3 BPIFB3 METAP2 NOP56 TRIM60 SIGLEC1 PNPLA3 MAPK1 SLC6A17 IL17RA MAD1L1 NCOA6 USP33 IFT140 CYP19A1 SLC5A8 SLC35A4 ACOT11 NPC1 TSSK1B PER3 CSF1R RIN2 ANAPC11 ZNF841 OOEP HSD11B2 PHC1 PPIL6 CD244 DBR1 MLLT1 PTPRB KLHL9 CCAR2 F5 RFXANK RYR3 DYNC2H1 SEC31A MYH13 ACAD9 ACTB ARHGEF10 PCNT MED25 IGFN1 TBC1D32 MYO18B NPEPL1 SLC22A6 CYP1B1 SLC10A6 PRMT2IP PKD1L2 H2AC12 ATP5PD VPS11 ADGRF3 KIAA0825 GPATCH8 CHD5 ANO5 CASS4 FCRL1 N4BP2 LRP2 RAX ZNF510 DNAJB9 KIAA1143 SPTLC3 PDPN MANSC4 LAMP1 PGBD2 GPR162 USP48 GPRC5D AGBL1 TTI1 DORIP1 CPLANE1 ZSCAN20 FSCB SIGLEC10 PDCD11 JAK1 RCN2 NAPB HMMR SERPINA5 RING1 DUOX1 CNTLN ACSBG1 MYORG MEF2B RTP5 SPATA9 PPIP5K2 TBC1D9B SSH3 ERGIC3 APOLD1 ZNF518B TAF1C VWF ZNF675 DIDO1 VEZT FAM161B TBC1D24 PNPLA7 UPK2 KRT6B NLRP1 BPIFC DPF3 SULT2A1 CPT1C HAPLN1 KIAA1328 DNAI2 PLXNC1 NOTCH4 CLHC1 LAMB1 CACNA1H TCHH ARHGEF10L UHRF2 SMCR8 PLEKHH1 RP1L1 TRPV3 FABP6 TSHZ1 EMP1 SERPINA10 KRTAP9-2 PTGR3 EP400 SPTBN5 MEGF6 HASPIN HCN4 GPS2 NUGGC COL2A1 CTDP1 MAST4 MBD3L1 TJP1 SLC22A12 SLC22A16 WNT11 C3 SLC6A20 HIVEP2 PTOV1 SEMA6C IFT54 SDR42E1 LAMA2 SLC34A1 PHETA2 KPLCE LRRK1 MDFI RIPOR3 MYO5A FBXO46 KIF19 FAT2 ZNF229 UBASH3A ZNF407 ITSN1 TMC2 PLEKHO1 WDR86 RB1CC1 PCDHB15 NME9 DZIP1L ZNF71 DNAH7 USP36 IRS1 ZSWIM2 HERC5 ADGRL3 GP5 RPUSD1 SALL3 PYDC2 PHF10 NMRAL1 OTOP1 IGF2R TGM2 GRHL3 WDR35 PCDH8 ZAN ZNF445 NOS1AP MATN3 PCDHGA1 AADACL3 ZNF511 LTBP1 FBXO43 ERRFI1 ATP6V0E2 SKIC2 CRB1 STIM2 IL40 SGSM1 WSCD1 FASN DCHS1 CUX2 ID3 MARK4 UNC45B NUP42 PAQR5 DIAPH1 RAB11FIP1 ABCA1 RFX7 FASTKD4 ZFP36 TMEM223 OPRK1 FAAP20 CTAGE1 ZC3H4 PLCB3 PTGES BDP1 TTC4 GSTP1 DPYSL4 KLHDC7B MAPK6 IL4R CCL17 HECTD3 SLC28A2 PRAMEF4 FBN3 GABRB3 ABCF2 KCNH1 ATG14 SHISA9 PCDH1 MACF1 RRP15 CACNA1A PPP1R10 MRGPRE MS4A7 CHRNA2 CFAP96 ZNF554 SLC51A CNTN4 TEKT1 ADAM18 ZNF615 PPP2R5C LGR5 CENPU PATZ1 NTSR1 ARRDC1 PCDHGB1 MRPL22 MYH6 SLC2A1 REM1 NRCAM MATK ADAMTS1 GRIK1 PDGFRB BOD1L1 PLEC HMCN1 HEATR9 FGFR3 MTCL2 FMO2 COL5A2 CNTROB CCDC60 ZFYVE9 KRT75 SLTM NUTM1 MLKL NHSL3 TBX1 PRR12 AIFM3 SOSTDC1 NRAP OBSCN BRD8 R3HDML PAK5 FBN1 NGEF PPRC1 C9orf43 DPP3 NFATC1 PIK3R1 PRMT5 RELA ARB2A ECI2 GOLGA1 SELENOO TEKTL1 PRR14L PPFIA3 CEP120 CRYBG2 GBP4 CACTIN YIPF3 SIGLEC15 RNF17 WDR81 FCN2 ETV2 TAMM41 CSMD1 MPC1 PRAM1 LILRB1 FREM1 ZNF727 ASTN2 TRIOBP CDYL CLIP2 FAM234B TMEM278 PSCA AK7 ZNF28 AOX1 CETN1 KLF17 MTUS1 ELF3 GRN GPNMB PKHD1L1 CHML DNLZ GPR75-ASB3 CTCFL MYBL2 HYI WAPL BTNL9 NUP62 MYH8 DUS1L CYP2A13 DSG2 WNK2 DSG4 ADAM19 OSGIN1 CWF19L2 POU4F2 KCNC4 DRICH1 TTLL3 VWA5B1 GATA3 FOXK2 VAC14 CCNL2 CFAP43 NACAD SEC14L4 TMEM51 RPUSD3 UBA5 TCTN3 ZNF672 KANSL2 MSANTD4 ARHGAP31 EXO5 COPRS LAMA1 CSF2 MYOF BCO2 KIAA0586 KRTAP19-6 NTF3 SLC17A4 CELA3A PLBD2 KRT84 KREMEN1 ZNF681 GNL1 CNOT12 PELP1 STX16 PCDHGA11 COBL CHDH BICDL1 CNTD1 PROSER1 SSC5D ARFRP1 MAB21L4 NDUFV3 TMEM98 SEMA4B AKAP13 GRM2 CLEC7A HNMT TGFB1 HDAC9 MYH7B INTS1 SPATA6L DEFB136 TBX21 NDUFS2 NAALADL1 ATP1A3 HIVEP3 MBOAT4 BTN3A3 KRT1 BAG5 CEP350 SELENON LEFTY2 SMIM11 SETD1B ASCL3 CD209 WDR90 ZNF24 A2M CYB5R5 TENM4 ZNF365 DOCK6 CLNK EPHA8 TCAP PIK3R2 MNS1 MAPK8IP3 C1QTNF6 CYP4F2 PHF21B BAHCC1 SRSF9 COL20A1 ZNF778 RTEL1 CFAP44 SIRT6 AHI1 CCDC40 SUN2 H1-3 TSPAN10 MLYCD ZNF500 ESPL1 AGAP1 SYNE2 TNFRSF10A CTSL CCDC178 HECW2 KCNJ15 ATOSA PADI4 CATSPER4 SPMIP10 LRRC8B DSPP FAAH MAML1 GOLGA5 DSG1 CDCP1 HELZ2 SERPINI2 ATF7IP ZNF710 CDC27 COL11A2 ADAMTS19 DSC2 NCOA5 INSR LMF2 COLEC12 SLC7A4 LIPE MCM9 PCSK9 SERPINA1 CLSTN2 APC2 MORC2 DDX42 FUBP1 DACT2 FER1L5 FBXL16 ACOT2 DNAH9 FNIP1 ITGB4 PCDHGA8 CD69 TRUB1 SLC24A4 ERICH3 PDIA5 HDAC7 TNFSF12 NLRP8 TMEM63C CHCHD10 RALGAPA1 UGT2B7 NOX3 ZNF544 FAM187B TEAD3 NRF1 NOM1 PKP4 NFKB1 C11orf21 MIA2 CTU2 TRIM31 SIL1 CCPG1 PCYOX1L TRIM40 C4orf36 JPH3 INTS12 ADA2 DSCAM NLRC5 DDX11 MDGA2 TPSB2 SCN4A FAM184B MYH7 NEO1 AQR EHBP1 FLT3 PCDHGB3 MEP1B ZNF221 TSC22D2 CDK18 MYOM3 FAM171B GAS2L1 ACAN HDAC10 SLC25A22 SAA1 ALG6 RORC SECTM1 CMYA5 DOCK1 ESCO2 MYOM1 FNDC7 SCAF8 ERCC6L2 CCDC169-SOHLH2 SPO11 KIF9 SHROOM3 DEPDC5 UTP18 COL5A3 FBXO25 ZDHHC7 HAP1 FBLN2 ADAM8 SRSF8 PRRC2B WDR72 SCRIB WDR4 MMP25 NUP133 GRAMD2B MUC6 ZNF534 PEAK3 ZNF18 ZSCAN5A SMAGP ENGASE KDM6B DYNC1H1 ACSM3 AP1M1 C1orf167 BMP3 PANK1 ABCA6 KIF23 TNFRSF10B SAMD7 FHIP2B PLEKHG4 TMED3 CHTF18 SLC13A5 TRIM35 RRP1B PCDHA9 EMILIN3 CCDC191 PRC1 PLA1A AMZ1 PRKG2 PRKCD SLC22A25 BCR BEGAIN LIN7B PSMF1 ADGRE3 PSME2 RPP40 MAP10 MYO9B CROCC HOOK2 SEC63 NCAPH2 LACTB SLC16A11 CCDC57 KIAA1671 FREM2 ZNF831 B4GALNT1 GANC TMEM67 VPS13A POLR1H FAM120AOS TMEM132E SELL GPC1 ACKR2 NAV3 ACSS1 HR TAF7 TSPAN9 CMPK1 GALNT15 KANK4 MSLN CCDC88C ANKRD18A LNPEP PARVG CDHR2 MAP1S DBH RNF20 CDH23 LLGL2 STK35 LTB4R PSTPIP2 COIL CCDC170 PCSK1 SUMF1 TSSC4 TCP10L FAM81B ATP4A PKD1L1 UNC5C SLC18B1 MAN2A2 PFAS EPB41L4B GIN1 KLHL30 ARHGAP35 MYH3 SLC67A2 KIF1A FZD3 ZC3H14 ZNF624 TNFRSF10D CMTM4 CENPE KRT4 ADAMTSL3 HOXD12 GPR63 SLC7A10 MUCL3 BLNK MIER3 NEURL4 NUP85 MST1 TRERF1 SBF1 EAPP TBX20 PNPLA6 UBASH3B CYP2C9 C2CD3 THNSL2 KASH5 SERPINB5 PIEZO1 CEBPE TUBGCP6 MAN2B1 ZNF343 WARS2 MUS81 GSDMC TONSL DNAH2 KRT27 CALCOCO1 SSRP1 ASB2 GBX1 ABCC6 CNGB1 TRPV4 PEAR1 MROH2B SPTB HEATR1 CLEC10A FLII SUSD2 FDFT1 RBM38 POM121L2 VSTM5 EFL1 AIP PYGL WDR62 CEP152 CELA1 ARHGAP11A KSR1 SRRM1 KHDRBS2 ZNF175 CCDC144A LAMB3 MYBPC3 GRXCR2 ZFP64 ZNF268 CHRNE PCDHB3 PHGDH PPP1R13B PRSS16 VASN COL4A2 HELQ MAP3K4 SOCS4 CYGB MRPS28 TMEM256 BLM DND1 RALGAPB ZNF577 FNDC1 TRIM39-RPP21 APOBEC3B TBL2 SMAD3 TEX14 SORBS1 ALPK2 ZSCAN25 TG ADAM33 ERO1B CDON SLC36A2 NPAT KLK11 HS3ST6 RAB42 SYDE2 WFS1 MMP17 NSD3 PARP2 NOP53 MTG2 ITIH1 MICAL3 SYNJ2 DKKL1 EPHA5 ANKK1 AOC3 TREM1 ACAP2 SERPINF1 RILP PSEN1 GGT6 R3HDM2 MAPK15 MCC VCAN EVPL ADCY6 TBX10 OAS2 GCOM1 GALNT16 SPTLC2 EEF1D KIF22 TMC6 ARHGEF1 ANKRD26 USP35 UNC5A LRP1 TIMM21 PRR5 RASGRF2 CHCT1 CACNG4 COL14A1 ZNF446 SCARA5 ATXN2 ALPK1 CWF19L1 RPL3 ZNF530 ZNF395 TRPV1 ARAP1 SAMM50 GGA3 AEBP2 ZFYVE19 CST1 ARSI CATSPER3 ITGA11 NOTCH2 SKA1 SLA2 NDE1 CEP164 KRTAP11-1 MOK ZNF57 TSEN2 SLITRK6 MROH5 HERC1 ANKRD34B CEP43 ALDH7A1 GOLGA6L2 ZNF821 RNASET2 ERAP1 CYP2S1 SLC6A3 TNC OLFML1 PDLIM5 ATP8B3 EDC4 TEKTIP1 ZNF714 TMCO1 KIAA0319 LEMD1 PRUNE2 SGMS2 CELSR1 ARMC2 TXNL4B TMPRSS11B CIROZ DUSP1 NIN COL24A1 HS3ST2 CAPS FOXD1 VENTX LPAR2 FSTL5 RPAP3 PCDHA8 RNF151 LY75-CD302 SCTR STK10 PDZD2 MR1 HAPSTR1 EHF DIPK1C GJA4 ZNF611 ZSWIM1 KLK3 SCGB1D2 UNC13D ZNF532 ANKRD42 KLB MIF4GD CBLC SRCIN1 TNS2 P2RX7 SLC25A19 CARD10 ANO7 HBEGF ADGRB1 BBS12 MKI67 NBEAL2 MTMR6 TGIF1 USP54 FAM162B FNIP2 SCAMP5 ACSS2 C18orf54 MFN2 VWA5B2 DNASE1L3 ZNF236 TMEM132D SIGLEC12 PALB2 SKAP1 INPP4B ASXL2 TNKS FBXO39 ABRA KAT8 AKT1 NUDT13 HDHD5 LOXL2 UIMC1 QRICH2 FARSA TMEM8B SREBF2 MTFMT FUT2 SLC25A41 DLG5 DPYSL2 CCDC188 SYNDIG1L GRM6 TPRX1 TRPV6 ABCB8 PERM1 FAM163B DES CORO2B AKAP1 ELFN1 VWA5A CD163 AATF SLC29A3 IL34 FTCD TINF2 CGNL1 DCK EVI5L DNHD1 RBFA KRT73 ZNF679 DUS2 EPHB6 ESPNL CACNA2D3 FERMT1 KIF1C CEP135 PSMD9 KIF26A SPPL2B ENPEP BOD1L2 SAMD9 SLC1A7 SWAP70 SLC36A1 SLCO4C1 ZCCHC14 SMOX AKR7A3 H1-1 ADAM9 JMY KIT BCDIN3D LRP1B TNFRSF13B CARD14 VPS53 TSGA13 SP140 ACAP1 REM2 ADGRF5 RIPK2 APBA2 ADH7 KRT74 EPRS1 HSPG2 PSG7 AKAP6 RYR1 SNCG LAMC3 B3GNT4 MDGA1 ELAPOR1 ZFP69B CHSY1 ZNRF4 NCBP3 LRP11 SLC22A3 RPS6KA4 IGSF3 GCSH FGF21 ABCG1 E2F8 ATP10B ZNF333 DHODH ARHGAP42 CCDC122 TMEM242 LAMA5 EXD1 CYBC1 SERPINB12 UNC79 FGD6 KATNB1 VPS28 RFESD ISM1 SYNE1 AHNAK2 PCDH12 HLCS PPP1R12C ZFR2 ALOX12 TUBGCP5 NAPG ARRDC2 POLI DACT1 DTNBP1 SULF2 KCNQ3 POLR2A VNN1 PLEKHG2 SS18 NF1 IFT52 RORA AFMID SLC4A2 ZCCHC3 ABCF1 KIF2B CLGN OTOG ALPK3 ASXL3 VPS13C TARS1 DDX24 OXGR1 JCAD TTN CTNNA2 TMEM132B PSMB6 AQP12B ADAMTSL1 SFI1 GP6 KRT79 ZNF425 C5AR1 BPIFB2 DCHS2 PCDHGA12 MMP10 CNTNAP4 DHX9 KIAA0753 LSM3 STRN PLOD3 TDP1 PSD3 MATN2 MBD1 CHRD ZZEF1 DCAF11 ZBP1 TAF11 ANKRD35 SEC16A LRRIQ1 PLEKHM2 CRNKL1 CLEC9A SLC4A1 GEMIN4 PCYOX1 DNAH17 LMO7 ALDH3A1 IL11RA TTC7B SYNE4 TAS1R1 TARM1 NAGK NDST4 SH3TC2 TECR MICB MUC19 APOBEC3C XKR9 TSEN54 TMEM132C SDF4 ZNF804B HOXD4 GRIN3B NCOA2 FLNB N4BP2L2 PREX2 SEL1L3 CA6 ARHGEF40 TANC1 FAM91A1 C8orf58 PCDHAC2 CARS1 INTS14 ZNF580 NNT GPR31 KANK1 MYCBPAP SZT2 ZBTB42 CXCL14 SPICE1 DRC4 TLR6 ZNF100 CPNE8 NOS1 XRCC1 LAYN BST1 PLCE1 SNED1 CARMIL3 PLXND1 SLC4A10 MICALL2 ENTPD4 ZNF334 PCDHB11 SEC23B LPO TNXB TRAPPC10 SERPINB13 CDCA2 CCDC30 AADACL4 LGALS4 TRAPPC12 MPO CYP2C8 SV2A TRAPPC3L MYBBP1A ETS2 NCKAP5L SACK1B ABCC2 CIAO3 UNC5D PPL CNKSR3 AKNAD1 KLK10 DEFB116 RPS15 GBP1 LAMA4 KLHDC1 URB1 URGCP-MRPS24 CHRND KNDC1 NACC2 MRPL41 FLNC CIITA GAPDHS NWD1 CCL27 INHBC KIRREL2 SERPINB11 CEACAM5 INSL3 GGT5 SYNE3 MTMR9 MCMDC2 GLP2R PRR16 IGFALS OSBP2 SPTA1 PRIMPOL CPA6 RBSN MORC3 THSD7A CAMKK2 PIM3 PANX2 NPAP1 CAMTA2 RPS16 PIP4K2B NACA2 ZDHHC3 BLTP1 DENND4A EVC TRPM2 SLX4 TTC28 TNRC6A SERPINA3 MRPL12 ZMYND8 DEFB135 SPATA21 PADI3 SLC7A13 DNAH1 CDC42BPA HEPACAM PUSL1 TTC21A TRANK1 PLPPR5 TMPRSS9 ITGAM CEP192 METRN DIS3L2 TOP3A WHAMM RARS2 PASK ADAMTS13 CDK13 VARS1 DLGAP4 LIPN GPA33 JAG2 CCDC80 SERINC2 CSPG4 LCE1A FRRS1 CSF3R SPNS3 ZC3H11D HIPK1 SEMA5B MTNAP1 DISP3 STK16 LIPC BPIFA2 UNC13A JADE1 TAAR2 FANCA PHAX DEF8 ERBIN LRGUK ARHGEF18 SMPD3 ABCA5 LPIN3 KRT82 TACSTD2 AFDN IDI2 SLC4A9 NPHS1 USP34 MICA TLK1 LUZP1 CLEC4F HGS DISP2 FKBP15 KNOP1 WBP2NL PCDHGB7 RINL HYOU1 SYT10 ZHX2 TPGS2 USP24 CBARP FAT1 CEMIP FERMT3 LUZP2 AEN RNF220 GSTM5 CPAP DNAH3 PDIA4 ABCC12 BRD10 SLC34A3 MISP PER1 KIF14 NUBPL IFIT3 ZSCAN29 STARD13 HTN3 EMILIN2 DCTN4 TUB ARRDC3 ABCA13 IQGAP2 EIF4EBP3 FHOD1 ZNF276 P2RY2 SPDYE4 SCAMP4 MROH7 TBCD PRAG1 MUC16 SMG6 CEP126 TOGARAM1 ACE CCDC28B CTTNBP2NL FA2H MCM3 B3GALT5 BCAM ADH1B CACHD1 PCDHGC4 BRD1 ARRDC4 RNF13 ZCCHC2 SLC39A8 CFAP410 F10 CEP55 GSTA5 TGFBR3 CUL9 MITF PLEKHG5 ZNF219 LMTK3 GPAM ZBTB44 ZFHX4 MT1A DNAAF4 ALAD ATP5PO AFP ANKFY1 ITLN2 HPD KRT14 NFE2L1 FAT4 KIR2DS4 SLC26A11 SAXO1 ADAMTS17 SPATA13 DNAH6 OTOF APOA4 KPNA2 ZNF496 LENG9 ZNF549 ELOA2 MAPK8IP2 GJA9 ATP10A CIT SCRN1 HSPA4 LARS1 ADAMTS5 ABCA12 ZFAND3 BPIFB1 ATP7B MTX1 SHC1 TXNDC2 LAMC2 YIF1A SLC20A2 SLC38A10 RGS12 BAG6 CEP131 MYO5B H4C6 PPIC PRRC2A RAP1GAP GSDME OPRL1 AFF3 PSIP1 TP73 PROSER3 BUD13 ALKBH2 CHST9 MTCL1 RNF5 DNAJC28 DNAH8 TBC1D16 HCAR3 ULK4 PTGFRN CIB2 PCDHGA7 GPR179 GNL3 C1orf87 LOXHD1 B4GALT3 KCTD18 ZNF566 ZNRF3 TENM3 NID2 SLC28A1 ADNP2 VPS33B DMXL1 ANKRD28 NIPAL4 MAP4K5 THRA SLC16A4 SLC36A3 ONECUT2 ARMC9 MICALL1 SLC24A3 TXK CC2D1B PLEKHG4B MACROH2A1 DLC1

Column: 12920_2021_984_MOESM4_ESM.xls-PRAD-gene
Genes (346): CAPS2 NEB SERPINH1 RIN2 NAALADL2 GPR108 RP1L1 LYST STAB2 LDB3 KLHL20 ZNF585A PRDM1 PLEC CTAGE1 DEK DTL GPR19 EPHA10 CAMTA2 MCC RAP2B PPP4R3B ZNF333 ETV3L TRIM17 CDC42BPB ATG9A USP34 PDIA4 HTR3A DENND3 BIRC6 CYP2D6 TAAR2 ZFHX3 GTPBP3 DNAH17 B4GALNT3 DNAAF1 MRPS31 USF3 UMODL1 TRPV1 LIMCH1 LONP1 CNGB3 FOXN2 CNGB1 SARAF C1orf35 HPN TCTN2 FAT3 USP53 TNFRSF25 LAMB2 FCRL5 BMP8B SOHLH1 KCNQ4 CEP126 KNL1 PRUNE2 IGSF3 OPLAH GINS4 PAG1 C19orf53 SIDT1 FCSK DDX19B FRMPD2 ADGRV1 ANK1 ANKAR SPG7 SLC9A5 RECQL P3H3 FAM131C CUBN COMMD6 PRDM2 DGKH FDFT1 SEC23IP PEBP4 OAS1 PCDHA5 MUC16 TOGARAM2 ABCD4 SIM1 CCAR1 AMOTL1 THBS1 KRT7 IRF2BP2 PTGDS PDLIM2 ABHD5 HTR2A XKR9 PNRC1 MOV10 FAR1 PKD1L2 LRRK2 MC4R AHNAK2 ZFPM2 CD300LG FBLN2 KIF20B COLEC11 FZD8 EPHX2 PDE11A TAS2R14 PAIP2B PEAR1 DAPK1 PLEKHG4 MCPH1 SLC10A2 GLI2 GNB3 ARHGAP30 LRP3 PCDHGA4 CD33 CDH1 P3H4 SLC25A37 HS3ST3A1 GPX4 ZNF614 DNAH11 SLCO5A1 CATSPERD RCC1 POLR3F BRD10 SFTPD LRRC4B STEAP3 ZZEF1 LLGL2 BMPR1A OPALIN POU5F1B WWP2 ZNF599 NWD1 RGCC ODAD1 GGH SPATA21 PINX1 SDCBP2 MMP26 CCDC9 TECR EIF4A1 SLC12A8 CRYGN SSH3 ABCA1 LPL SLITRK6 CPN2 AMBRA1 LYZL1 LILRB5 FBF1 ACOX3 BMP1 RCBTB1 SNX19 FREM1 SLC39A12 MYOM2 ZSWIM1 PCDHAC1 PTGR3 KCNG2 DOCK5 FBXO16 DTX2 ZCCHC14 DNAH2 PZP CCAR2 AIFM2 DNAJC17 PDE4DIP SYT9 LRRN2 SLC33A2 SPATA7 ATAD3C LAMA5 RPL13 MUC5B PSMC3 PIGN RELCH LOXL2 TWF1 BDP1 POLR2A MROH8 TG ZBTB24 OXTR NUGGC CLCNKA SNX29 RIPOR3 MTA1 MAP3K1 ULK1 IRF8 CELSR1 PSD3 ATP7B SERPINB11 LTBP2 MYH13 LRWD1 DPYSL2 MUC4 MUTYH ZNF799 ADGRA2 NAT2 HNRNPA1L2 OBSCN DHX33 ERICH5 TJP3 PRRC2C MOGS MPHOSPH6 DGKI FIG4 WDSUB1 BLTP1 PTPRM IGSF5 PCDHA1 GLRA1 GPR68 CAPZA3 CCSER2 BLNK TYMP DPY19L2 VWA3A NOP53 UVSSA SLCO1A2 FAM91A1 ARHGEF10 TTLL11 UNC5C SPATA22 NLRP6 PRODH VARS1 DNAH10 LCN15 PLXNA4 MDN1 KLHDC4 ACTN1 MTMR9 VWF FKBP15 CLEC1A ARSA ARHGEF18 NLRP11 ATF5 CCDC33 ALG11 DHCR7 NUCB2 DCTN1 SP140 DLC1 PLB1 FCGR3B EXOSC10 SPTA1 SPTBN5 KIF13B ANXA6 MPC2 SACS TUBGCP2 HR EXOC3L4 PRKCE HSPA1A FANCA PITPNM2 KRT86 BEND3 LILRB1 GJA1 ELAVL2 DMXL1 ZNF804A ZNF335 TH CSMD1 MRPL45 HEATR1 SLC17A4 WFIKKN2 SIGLEC9 TAS2R10 MICAL1 CAND2 SIPA1L1 PTX3 SPRR2A COBL SERPINB3 ZNF821 RBBP8 ANK3 MMP9 SLAMF9 MSL1 EEF1G ZNHIT6 CPAMD8 SLC13A3 MRPS35 MTR CHID1 CTBP2 SLC38A6
